Paper: PMC10057676
Source: Rummagene, which extracts columns of genes from supplementary tables. Genes are given as human symbols even where the study used another organism, and not in the table's order.

Column: life-13-00680.nxml--List_of_DEGs
Caption: for predicting treatment response. The five genes were downregulated in the infliximab responder group (**Table 2**)  Log fold change (log FC) of the significant differentially expressed genes (DEGs) in each of the five datasets. IBD = inflammatory bowel disease; RE: Responders; NRE: Non-respondersIBD vs. ControlSELETREM1AQP9FPR2HCAR3
Genes (5): AQP9, FPR2, HCAR3, SELE, TREM1
